Source: Rummagene, which extracts columns of genes from supplementary tables. Genes are given as human symbols even where the study used another organism, and not in the table's order.

Genes (450): ADA2, ADIPOQ, ADM, ADM2, AGRP, AGT, AIMP1, AMBN, AMELX, AMH, ANGPTL5, ANGPTL7, APLN, AREG, ARTN, AVP, AZU1, BDNF, BMP1, BMP10, BMP15, BMP2, BMP3, BMP4, BMP5, BMP6, BMP7, BMP8A, BMP8B, BTC, C3, C5, CALCA, CALCB, CAMP, CAT, CCK, CCL1, CCL11, CCL13, CCL14, CCL15, CCL16, CCL17, CCL18, CCL19, CCL2, CCL20, CCL21, CCL22, CCL23, CCL24, CCL25, CCL26, CCL27, CCL28, CCL3, CCL3L1, CCL3L3, CCL4, CCL4L1, CCL4L2, CCL5, CCL7, CCL8, CCN1, CCN2, CCN3, CD320, CD40LG, CD70, CDNF, CER1, CGA, CGB1, CGB2, CGB3, CGB5, CGB7, CGB8, CHGA, CHGB, CKLF, CLCF1, CLEC11A, CMA1, CMTM1, CMTM2, CMTM3, CMTM4, CMTM5, CMTM6, CMTM7, CMTM8, CNTF, CORT, CRH, CRIPTO, CRIPTO3, CSF1, CSF2, CSF3, CSH1, CSH2, CSHL1, CSPG5, CTF1, CTSG, CX3CL1, CXCL1, CXCL10, CXCL11, CXCL12, CXCL13, CXCL14, CXCL16, CXCL17, CXCL2, CXCL3, CXCL5, CXCL6, CXCL8, CXCL9, DEFA1, DEFA3, DEFA5, DEFB1, DEFB103B, DEFB104A, DEFB4A, DKK1, EBI3, EDN1, EDN2, EDN3, EGF, ENDOU, EPGN, EPO, EREG, ESM1, FAM3B, FAM3C, FAM3D, FASLG, FGF1, FGF10, FGF11, FGF12, FGF13, FGF14, FGF16, FGF17, FGF18, FGF19, FGF2, FGF20, FGF21, FGF22, FGF23, FGF3, FGF4, FGF5, FGF6, FGF7, FGF8, FGF9, FIGNL2, FLT3LG, FSHB, GAL, GALP, GAST, GCG, GDF1, GDF10, GDF11, GDF15, GDF2, GDF3, GDF5, GDF6, GDF7, GDF9, GDNF, GH1, GH2, GHRH, GHRL, GIP, GKN1, GMFB, GMFG, GNRH1, GNRH2, GPHA2, GPHB5, GPI, GREM1, GREM2, GRN, GRP, GUCA2A, HAMP, HBEGF, HDGF, HDGFL3, HGF, HTN3, IAPP, IFNA1, IFNA10, IFNA13, IFNA14, IFNA16, IFNA17, IFNA2, IFNA21, IFNA4, IFNA5, IFNA6, IFNA7, IFNA8, IFNB1, IFNE, IFNG, IFNK, IFNL1, IFNL2, IFNL3, IFNW1, IGF1, IGF2, IL10, IL11, IL12A, IL12B, IL13, IL15, IL16, IL17A, IL17B, IL17C, IL17D, IL17F, IL18, IL19, IL1A, IL1B, IL1RN, IL2, IL20, IL21, IL22, IL23A, IL24, IL25, IL26, IL27, IL3, IL31, IL32, IL33, IL34, IL36A, IL36B, IL36G, IL36RN, IL37, IL38, IL4, IL5, IL6, IL6ST, IL7, IL9, INHA, INHBA, INHBB, INHBC, INHBE, INS, INS-IGF2, INSL3, INSL4, INSL5, INSL6, JAG1, JAG2, KITLG, KL, LACRT, LECT2, LEFTY1, LEFTY2, LEP, LHB, LIF, LRSAM1, LTA, LTB, LTBP1, LTBP2, LTBP3, LTBP4, MANF, MDK, MIA, MIF, MLN, MSTN, MYDGF, NAMPT, NDP, NENF, NGF, NMB, NODAL, NPFF, NPPA, NPPB, NPPC, NPY, NRG1, NRG2, NRG3, NRG4, NRTN, NTF3, NTF4, NTS, NUDT6, OGN, OSGIN1, OSM, OSTN, OXT, PDGFA, PDGFB, PDGFC, PDGFD, PDGFRA, PDGFRB, PDGFRL, PDYN, PENK, PF4, PF4V1, PGF, PLAU, PMCH, PNOC, POMC, PPBP, PPY, PRL, PRLH, PROK1, PROK2, PSPN, PTH, PTH2, PTHLH, PTN, PYY, QRFP, RABEP1, RABEP2, REG1A, RETN, RETNLB, RLN1, RLN2, RLN3, RNASE2, S100A6, SAA1, SAA2, SBDS, SCG2, SCGB3A1, SCT, SECTM1, SEMA3A, SEMA3B, SEMA3C, SEMA3D, SEMA3E, SEMA3F, SEMA3G, SEMA4A, SEMA4B, SEMA4C, SEMA4D, SEMA4F, SEMA4G, SEMA5A, SEMA5B, SEMA6A, SEMA6B, SEMA6C, SEMA6D, SEMA7A, SLIT1, SLIT2, SLURP1, SPP1, SST, STC1, STC2, TAC1, TG, TGFA, TGFB1, TGFB2, TGFB3, THPO, TNC, TNF, TNFRSF11B, TNFSF10, TNFSF11, TNFSF12, TNFSF13, TNFSF13B, TNFSF14, TNFSF15, TNFSF18, TNFSF4, TNFSF8, TNFSF9, TOR2A, TRH, TSHB, TSLP, TXLNA, TYMP, UCN, UCN2, UCN3, UTS2, UTS2B, VEGFA, VEGFB, VEGFC, VEGFD, VGF, VIP, XCL1, XCL2
Column: Table_6.xlsx-Cytokines-Unnamed_1
Caption: Click here for additional data file

Genes (1029): AADAT, ABCA3, ABCC11, ABCD3, ABCF3, ABHD10, ABHD6, ABI3, ACAA2, ACACB, ACAD11, ACADM, ACAP1, ACE, ACKR3, ACO1, ACO2, ACOX1, ACSL1, ACTMAP, ADA2, ADAM8, ADAMTS15, ADCY1, ADGRA3, ADGRL2, ADIPOR2, ADM, ADSS1, AEBP1, AFDN, AGL, AGO3, AIF1L, AKT2, ALDH6A1, ALDH9A1, ALG10B, ALG2, ALKBH5, ALOX5AP, ANGPTL1, ANGPTL2, ANK3, AOAH, AOC2, AP2M1, AP4E1, AP4S1, AP5M1, APBA1, APOBR, APOL4, APPL1, ARAP2, ARFGEF1, ARG2, ARHGAP24, ARHGAP25, ARHGAP30, ARHGAP4, ARHGAP9, ARHGDIB, ARL13B, ARL4D, ARL6, ARL6IP1, ARMC6, ARMC8, ARPC1B, ARRDC4, ASAH1, ASB7, ATP1B1, ATP2A3, ATP5F1A, ATP5F1B, ATP6V1A, ATP6V1H, ATP8A1, ATPAF1, AURKA, AUTS2, B3GNT7, BACC1, BASP1, BATF2, BCAT2, BCKDHA, BCKDHB, BCL2A1, BCO2, BHLHE40, BIN2, BIRC3, BMP2, BNC2, BNIP3L, BOLA3, BORCS6, BRAP, BTN2A2, BTN3A1, BZW1, C16orf54, C17orf58, C19orf38, C19orf44, C19orf53, C1QTNF1, C1QTNF3, C1orf226, C8orf76, C9orf78, CA5B, CACNA2D4, CALD1, CAMK4, CAPG, CARD9, CARMIL2, CARNMT1, CARNS1, CASTOR1, CAVIN3, CBR3, CCDC22, CCDC25, CCDC47, CCDC88B, CCL14, CCL21, CCL5, CCL8, CCNC, CCND1, CCND2, CCR5, CCR7, CD164, CD180, CD2, CD200, CD247, CD27, CD28, CD300LF, CD37, CD38, CD3D, CD3E, CD48, CD5, CD52, CD53, CD6, CD7, CD72, CD74, CD79B, CD83, CD84, CD8A, CDC37L1, CDKN1C, CDON, CEP128, CEP57L1, CEP63, CEP70, CERKL, CFL2, CGREF1, CHMP4C, CHN1, CIART, CIITA, CKB, CLCN6, CLDND1, CLEC10A, CLEC11A, CLEC2D, CLEC4A, CLIP3, CLK1, CLMP, CLNS1A, CLTRN, CMBL, CMKLR1, CNBP, CNOT7, COA5, COL27A1, COLEC11, COMMD9, COPS2, COPS8, COQ10A, COQ3, COQ6, CORO1A, COX7A1, COX7A2, CPNE5, CPNE8, CPOX, CPSF1, CPT2, CRABP2, CRACR2A, CRIP1, CRLF1, CRPPA, CRYGS, CSF2RB, CSPP1, CSRP2, CST7, CTC1, CTSK, CTSS, CTSW, CXCL10, CXCL2, CXCL9, CXCR3, CYCS, CYP1B1, CYP20A1, CYP4V2, CYP51A1, CYTH4, CYTIP, DAO, DBT, DCAKD, DCBLD1, DCBLD2, DCUN1D1, DCUN1D3, DDAH1, DDHD2, DDI2, DDRGK1, DDX18, DEF6, DFFA, DGKA, DGKQ, DHFR, DHFR2, DHRS1, DHX36, DISC1, DISP2, DMPK, DMWD, DNAH1, DNAH17, DNAJB5, DNAJC13, DNAJC16, DNAJC19, DNAJC25, DNASE1L3, DOCK2, DOK1, DOK2, DOK3, DPEP2, DRD4, DTX1, DUSP1, EBF1, EBF4, ECE1, ECM1, EEF1D, EHBP1L1, EID1, EID2, EIF4G3, ELOA, EMB, EMC1, ENOSF1, ENOX2, ENPP1, EPB41L5, EPHX2, EPM2AIP1, EPS8L1, EPSTI1, ERAP1, ETFA, ETFDH, ETV7, EVI2A, EVI2B, EXOSC4, EXTL2, EXTL3, F10, FABP3, FAHD2A, FAM107A, FAM161A, FAM78A, FASTKD1, FBXL6, FBXO10, FBXO2, FBXO42, FBXO7, FCMR, FCN1, FCN3, FEM1B, FERMT3, FGD3, FGFR3, FGR, FJX1, FKBP7, FKTN, FMNL1, FNDC5, FNIP2, FOSL1, FSCN1, FSTL3, FUCA1, FUT4, FUT8, FUZ, FYB1, FYTTD1, G0S2, GAB3, GABPB1, GADD45G, GALNS, GALNT15, GALNT6, GAPVD1, GBP5, GDPD5, GFM1, GGH, GHR, GIMAP2, GIMAP4, GIMAP7, GINS4, GLMN, GLRX5, GMIP, GNAQ, GNB5, GNGT2, GNL2, GNS, GOLGA7, GORASP1, GOT2, GP1BA, GPAA1, GPATCH11, GPLD1, GPN3, GPNMB, GPR132, GPR65, GPSM3, GSDMD, GSK3B, GZMA, GZMB, GZMM, HACD4, HADHB, HAPLN3, HAUS6, HBS1L, HCK, HCLS1, HCST, HEBP2, HERC1, HES1, HEY1, HEY2, HGF, HGH1, HID1, HILPDA, HK1, HMGN3, HP1BP3, HPS6, HSD17B14, HSDL2, HSH2D, HSPA6, HSPB6, HTRA3, HVCN1, HYAL3, HYCC2, HYKK, IDH1, IFI27, IFT122, IGFBP5, IGFBP6, IGSF6, IKBKE, IKZF1, IKZF3, IL12RB1, IL16, IL18BP, IL18RAP, IL27RA, IL2RB, IL2RG, IL32, IL3RA, IL7R, INPP5D, INPP5F, INTS10, INVS, IRF1, IRF2BP1, IRF8, ISCA1, ISG20, ITGAE, ITGAX, ITGB2, ITK, ITPRIP, JADE2, JAK3, JARID2, JUN, KATNIP, KAZN, KCNE4, KCNJ5, KCNMB4, KDM4A, KDM8, KDSR, KIAA1958, KIAA2013, KIF5C, KLF10, KLHL24, KLHL6, KLHL7, KLRB1, KLRD1, KMT2B, KNSTRN, KPNA1, KPNA4, KRR1, LAG3, LAIR1, LANCL1, LAP3, LAPTM5, LCK, LCP1, LCP2, LDLRAD3, LIFR, LILRB4, LIMD1, LIMD2, LIMK2, LIN52, LIN7C, LIPE, LIPG, LMAN1, LMOD1, LNP1, LOXL1, LPL, LPXN, LRATD2, LRRC17, LRRC39, LRRC40, LRRC57, LRRC58, LRRFIP1, LRRFIP2, LSG1, LSM12, LSM14B, LSM8, LSP1, LST1, LTB, LTO1, LXN, LY75, LY86, LY9, LYL1, LYN, LYVE1, LYZ, MADCAM1, MAF1, MAFB, MAK16, MAL2, MAMDC4, MAN1C1, MAP1A, MAP1B, MAP4K1, MAPDA, MATK, MCTS1, MDGA1, MDK, MEI1, MEIS1, MEST, MFAP3L, MIGA1, MIMS1, MIMS2, MINDY3, MIOS, MITF, MKNK2, MKRN2, MLANA, MLYCD, MMACHC, MMP14, MMP25, MMP9, MNDA, MNS1, MON2, MPDZ, MPHOSPH10, MPLKIP, MPV17, MRPL3, MRPS22, MTCP1, MTERF1, MTERF3, MTFR1L, MTPAP, MTRF1L, MUC1, MXD1, MXRA8, MYCL, MYH10, MYL9, MYO1F, MYO1G, NAA50, NAALADL1, NAGA, NAP1L5, NAPB, NAPEPLD, NARS1, NBEAL1, NBEAL2, NBL1, NBN, NCBP1, NCF1, NCF2, NCF4, NCKAP1L, NDN, NDRG2, NDRG4, NDUFA5, NDUFB4, NDUFB7, NDUFS1, NEB, NEDD4L, NELFCD, NEURL3, NFE2L3, NFIA, NFIB, NFIC, NIBAN1, NIPAL2, NIPSNAP3B, NKG7, NKIRAS2, NLRC3, NLRC5, NOAZFP, NPC1, NR1D1, NR2C1, NTAQ1, NUDT16, NUMBL, NUP188, NUP42, NUP98, OAT, OGDH, OPA1, ORAI1, ORAI3, ORC3, ORMDL1, OSBPL11, OSCAR, OSGEPL1, OSTF1, OSTM1, OXCT1, OXSR1, P2RY13, P2RY6, P3H2, PAK2, PAMR1, PARP10, PARP15, PARVG, PAX6, PBX1, PCMT1, PDE12, PDE4C, PDE6G, PDE8A, PDGFRL, PDHB, PDS5A, PECR, PER3, PEX13, PEX2, PFKFB4, PGM2, PHACTR1, PHACTR4, PIAS2, PIGK, PIK3CD, PIK3R4, PIK3R5, PIK3R6, PILRA, PIM2, PINK1, PITHD1, PKIG, PKN2, PLAAT4, PLAC9, PLAU, PLCB2, PLEK, PLIN2, PLIN4, PLPP3, PLTP, PLXDC1, PMEL, PMS1, PNRC2, POGLUT1, POLE, POLR1F, POLR3D, PON3, POR, POT1, POU2F2, PPID, PPIG, PPM1B, PPM1L, PPP1CB, PPP1R16B, PPP1R8, PPP6C, PPTC7, PRAM1, PRCD, PRDM1, PREPL, PRF1, PRKAG2, PRKCB, PRKCQ, PRMT2IP, PRORP, PRPF38A, PRPSAP2, PRR29, PRR7, PRTFDC1, PRUNE2, PSD3, PSMB10, PSMB8, PSMB9, PSMD12, PSME4, PSTPIP1, PTAFR, PTBP2, PTCH2, PTDSS1, PTGR3, PTPN6, PTPN7, PTPRC, PXMP2, PXYLP1, PYCARD, PYHIN1, PYROXD1, PZP, QPCTL, RAB21, RAB22A, RAB2A, RAB2B, RAB5A, RAB5B, RAB7A, RAB7B, RABL3, RAC2, RAD18, RANBP6, RAP1B, RAPH1, RASAL3, RASGRP1, RASGRP2, RBMXL1, RCSD1, RERG, RETREG1, RGS16, RGS4, RHOBTB2, RHOH, RIMOC1, RIOK3, RIPK3, RIPOR2, RLIG1, RMND5A, RNASE6, RND3, RNF125, RNF152, RNF168, RNF185, RNF7, ROBO3, RPF1, RPF2, RPGRIP1, RPL7, RPP14, RRS1, RTTN, RUNX3, RWDD2B, RYBP, S100A4, S1PR3, S1PR4, S1PR5, SACK1H, SAMD9, SAMD9L, SAMSN1, SASH3, SC5D, SCD5, SCIMP, SCP2, SCRIB, SDHB, SDHD, SEC62, SECISBP2L, SEL1L3, SELL, SELPLG, SEMA4A, SEMA4D, SENP2, SENP5, SEPHS1, SERHL2, SERPINB1, SERPINH1, SESN3, SETBP1, SFI1, SH2D2A, SH3BP1, SH3BP2, SHMT1, SIGMAR1, SIKE1, SINHCAF, SKIDA1, SLA, SLA2, SLAMF1, SLAMF6, SLAMF7, SLAMF8, SLC11A1, SLC12A2, SLC15A3, SLC16A14, SLC16A6, SLC25A12, SLC25A17, SLC25A53, SLC2A1, SLC2A8, SLC30A4, SLC33A2, SLC35A3, SLC35A5, SLC35D4, SLC45A4, SLC5A3, SLC7A2, SLC7A7, SMCO3, SMIM20, SMIM3, SMIM8, SMPD3, SMPDL3A, SNAPC3, SNCAIP, SNED1, SNRK, SNTA1, SNX20, SNX4, SP140, SPEG, SPEN, SPG21, SPHK1, SPN, SPOCK2, SPTB, SRPX, SRPX2, SRRM1, SRSF10, ST14, ST3GAL6, STAG3, STAM, STAT1, STAT4, STEAP4, STK10, STPG1, STRIP2, STXBP1, STYX, SUCNR1, SUDS3, SUN1, SYK, SYTL1, SYTL3, TAB2, TAGAP, TAP1, TAP2, TAPBP, TBC1D10C, TBC1D2, TBX21, TCEA2, TECR, TENT5A, TERF1, TEX2, TGFBR3, THEMIS2, THUMPD3, TIGIT, TIMM21, TIMM50, TIPARP, TIPE2, TLCD4, TLR5, TMC8, TMEM102, TMEM25, TMEM54, TMEM60, TMEM68, TMEM71, TMOD1, TMTC3, TMX3, TNFRSF4, TNFSF13B, TNS1, TOMM40, TOMM70, TOP1MT, TOP3A, TOR4A, TP53INP1, TPRN, TRABD2B, TRAF1, TRAF3IP3, TRAFD1, TRAM1, TRAPPC5, TRAPPC6B, TRAPPC9, TRIM35, TRIM39, TRO, TRPM2, TSHZ1, TSPAN1, TSPAN10, TSPAN15, TSPAN17, TSPYL5, TTPAL, TUBE1, TVP23A, TWF1, UBA5, UBAC1, UBASH3B, UGCG, ULK4, UNC5CL, USP32, USP33, USP48, VAMP1, VAPB, VAV1, VCL, VILL, VIPR1, VKORC1L1, VSIR, WARS1, WAS, WDFY4, WDR12, WDR13, WDR7, WDR75, WDR77, WIPF1, WWP1, XPO1, XPO4, XPO7, YAF2, ZAP70, ZBTB16, ZBTB43, ZC3H12A, ZDHHC2, ZFP41, ZFPM1, ZFYVE9, ZNF101, ZNF117, ZNF12, ZNF138, ZNF197, ZNF341, ZNF367, ZNF480, ZNF517, ZNF570, ZNF573, ZNF577, ZNF614, ZNF615, ZNF649, ZNF7, ZNF707, ZNF747, ZNF845, ZNG1A, ZNG1B, ZNG1E, ZWILCH, ZYG11B, ZZZ3
Column: Table_3.xlsx-deg-Unnamed_0
Caption: downregulated, whereas the expression of the other 432 showed varying degrees of upregulation ( **Supplementary Table 3**)  Click here for additional data file

Genes (20): ARL4D, CCDC88B, CCL21, CCR7, CD3D, COQ3, CORO1A, CXCR3, DBT, ITPRIP, KCNE4, LCK, LIMD2, PITHD1, PLAU, PSTPIP1, RASAL3, SMIM3, SYTL1, TMEM25
Column: Table_5.xlsx-drug-gene
Caption: correlated with our signature genes, with the strongest correlations being ARL4D and CCL ( **Supplementary Table 5**)  Click here for additional data file

Paper: PMC9515394
